Gene lists read by software from the paper's tables and supplementary files (Rummagene). Names were converted to human gene symbols, whatever the organism studied; row order is not kept.

Genes (594): A2M, ABCF1, ABHD16A, ABT1, ADPRH, AGAP2, AGER, AGPAT1, AGPAT5, AHI1, AIF1, ANKRD55, ANO8, AP1M2, APOM, ARHGAP31, ARHGAP9, ARID2, ARID3A, ASCL5, ATAT1, ATF1, ATF2, ATF3, ATF6B, ATP1A1, ATP23, ATP6V1G2, AVIL, AZI2, B3GALT4, B4GALNT1, BACH1, BAG6, BAK1, BATF, BCL11A, BCL3, BCL9L, BCLAF1, BDP1, BHLHE40, BOLA2, BRCA1, BRD2, BRF2, BRIX1, BTBD8, BTN2A2, BTN3A2, BTNL2, C19orf44, C1orf146, C1orf52, C6orf136, C6orf15, C6orf47, CACNA1S, CAMKK2, CAMSAP2, CAPRIN2, CARD6, CAVIN1, CBX3, CCHCR1, CCNT2, CD101, CD2, CD2BP2, CD58, CD6, CD69, CD80, CD86, CDC73, CDSN, CEBPB, CEBPD, CENATAC, CFAP91, CHD1, CHD2, CHD4, CHERP, CLEC12A, CLEC16A, CLEC1A, CLEC2B, CLEC2D, CLECL1, CLIC1, CMC1, COL11A2, COLGALT1, COX17, CSNK2B, CTBP2, CTCF, CTCFL, CTDSP2, CUTA, CXCR5, CYP21A2, CYP27B1, DAXX, DCAF13, DCTN2, DDAH1, DDAH2, DDIT3, DDR1, DDX39B, DDX6, DEMA1, DEXI, DGAT1, DHCR7, DHX16, DHX40, DHX58, DIPK1A, DNM2, DOC2A, DPAGT1, DRC12, DTX3, DXO, DYNLT1, E2F1, E2F4, E2F6, EAF2, EBF1, EEF1A1, EEF1AKMT3, EGFL8, EGR1, EHMT2, ELF1, ELK1, ELK4, ELMO1, EML5, EOMES, EP300, EPS15L1, ETS1, ETV7, EVI5, EZH2, FBXO40, FDX2, FGFBP3, FGFR4, FKBP5, FKBPL, FLOT1, FOS, FOSL1, FOSL2, FOXA1, FOXA2, FOXM1, FOXR1, GABBR1, GABPA, GALC, GAPDH, GATA1, GATA3, GDPD3, GLI1, GLMN, GLRX2, GNL1, GOLGB1, GPANK1, GPR25, GPR65, GPSM3, GPX5, GPX6, GTF2B, GTF2F1, GTF2H4, GTF3C2, H1-4, H1-5, H2AC12, H2AC17, H2AC7, H2AX, H2BC12, H2BC13, H2BC15, H2BC17, H2BC5, H3C10, H3C12, H3C8, H4C11, H4C12, H4C13, HCLS1, HDAC1, HDAC2, HDAC8, HFE, HHEX, HINFP, HLA-A, HLA-B, HLA-C, HLA-DMA, HLA-DMB, HLA-DOA, HLA-DOB, HLA-DPA1, HLA-DPB1, HLA-DQA1, HLA-DQA2, HLA-DQB1, HLA-DQB2, HLA-DQB3, HLA-DRA, HLA-DRB1, HLA-DRB5, HLA-E, HLA-F, HLA-G, HMBS, HMGN3, HNF4A, HNF4G, HOXA1, HOXA2, HOXA3, HOXA5, HOXA6, HOXA7, HSD17B8, HSPA1A, HSPA1B, HSPA1L, HSPB9, IER3, IFFO1, IFI30, IFT80, IGSF3, IL12A, IL15RA, IL7, INAVA, INO80E, IP6K3, IQCB1, IQCJ-SCHIP1, IQCN, IRF1, ITPR3, JAML, JAZF1, JUN, JUNB, JUND, KCNH4, KCTD13, KDM5B, KIF21B, KIF5A, KIFC1, KLRB1, KLRF1, KLRK1, KMT2A, KRI1, KRTAP5-10, KRTAP5-7, KRTAP5-8, KRTAP5-9, LDLR, LEMD2, LITAF, LMAN2, LMBRD2, LMOD1, LRP1, LSM2, LST1, LTA, LTB, LTBR, LY6G5B, LY6G5C, LY6G6C, LY6G6D, LY6G6F, MAB21L3, MAFF, MAFK, MAN1A2, MAPK3, MARCHF9, MAST3, MAX, MAZ, MBD4, MCCD1, MCOLN2, MDC1, MEF2A, MEF2C, MEPCE, METTL1, MICA, MICB, MMEL1, MOG, MPIG6B, MPV17L2, MRPS18B, MRPS28, MSH5, MSRA, MTA3, MTCH1, MUC21, MUC22, MUCL3, MXD3, MXI1, MYBL2, MYC, NADSYN1, NANOG, NAV1, NCOA7, NCR3, NDRG1, NELFE, NEU1, NFATC1, NFE2, NFIC, NFKBIL1, NFYA, NFYB, NLRX1, NOP2, NOTCH4, NPIPB12, NPIPB13, NR2F2, NRF1, NRM, NUBP1, OR11A1, OR12D3, OR14J1, OR2B8, OR2H2, OR2I1, OR2J3, OR5V1, OS9, PAPOLG, PAX5, PBX2, PBX3, PDE4A, PDE4C, PFDN6, PFKFB3, PGBD1, PGPEP1, PHF1, PHF8, PHLDB1, PIK3R2, PIP4K2C, PKIA, PLA1A, PLCH2, PLEKHG6, PML, POGLUT1, POLR1H, POLR2A, POLR3A, POM121L2, POPDC2, POU2F2, POU5F1, POU5F1B, PPP1R10, PPP1R11, PPP1R18, PPT2, PRDM1, PRKAA1, PRM1, PRM2, PRM3, PRR3, PRRC2A, PRRT1, PRRT2, PRSS16, PRXL2B, PSMB9, PSORS1C1, PSORS1C2, PTGER4, PTK2, PUS10, PXT1, RAB11FIP1, RAB24, RAB3A, RAB5C, RAD21, RAVER1, RBBP5, RBM17, RCOR1, RELA, REST, RGL2, RGS1, RGS13, RGS14, RGS2, RING1, RMI2, RNF39, RNF5, RNFT1, RPAP2, RPP21, RPS18, RPS25, RPS6KB1, RSL1D1, RSPH3, RUNX3, RXRA, RXRB, SANBR, SAP30, SAPCD1, SCAND3, SCHIP1, SCNN1A, SEPTIN1, SEZ6L2, SFTA2, SHFL, SIN3A, SIRT6, SIX5, SKAP2, SKIC2, SLC15A2, SLC22A15, SLC25A24, SLC25A32, SLC34A1, SLC35E1, SLC39A7, SLC44A2, SLC44A4, SLX1B, SMAP1, SMARCA4, SMARCB1, SMARCC1, SMC3, SMC4, SP1, SP140, SP140L, SP2, SP4, SPI1, SRF, STAT4, STK38, SUPT20H, SYNGAP1, TAF1, TAF7, TAGAP, TAL1, TAPBPL, TASOR2, TBCC, TBL1XR1, TBP, TBX6, TCF12, TCF19, TCF7L2, TEAD4, TFAP2A, TFAP2C, TIMMDC1, TLCD3B, TMEM161A, TMEM25, TMEM39A, TMPRSS13, TNF, TNFRSF14, TNFRSF17, TNFSF14, TNP2, TNXB, TPI1, TRAPPC4, TREH, TRIM10, TRIM15, TRIM26, TRIM27, TRIM28, TRIM31, TRIM39, TRIM39-RPP21, TRIM40, TRIM45, TSBP1, TSFM, TSPAN31, TTC33, TTC34, TTC36, TTF2, TUBB, TUBD1, TUBG2, TVP23A, TXNDC11, UBD, UBTF, UCHL5, UPK2, UQCC2, USE1, USF1, USF2, VAMP1, VARS1, VARS2, VEGFA, VMP1, VPS11, VPS52, VTCN1, VWA7, WDR46, WHR1, WNK4, WRNIP1, YPEL3, YY1, ZBTB12, ZBTB22, ZBTB33, ZBTB7A, ZBTB9, ZC2HC1A, ZC3H7A, ZCWPW1, ZCWPW2, ZFP57, ZKSCAN1, ZKSCAN3, ZKSCAN4, ZKSCAN8, ZNF143, ZNF165, ZNF184, ZNF217, ZNF250, ZNF263, ZNF311, ZNF322, ZNF391, ZSCAN12, ZSCAN23, ZSCAN26, ZSCAN31, ZSCAN9
Column: Table3.xlsx-Sheet1-Unnamed_1

Paper: PMC13040371
